Gene lists read by software from the paper's tables and supplementary files (Rummagene). Names were converted to human gene symbols, whatever the organism studied; row order is not kept.

Genes (8): COX10, MT-ATP6, MT-ND5, NDUFS4, SCO2, SDHA, SURF1, TUFM
Column: main.nxml--Genetic_defect
Caption: the study with a number of cell lines. The cell lines are described in **Table 2**  Key characteristics of the patient-derived fibroblast cell lines included in this study–COX10MT-ATP6/8SDHANDUFS4DepletionMT-ATP6MT-ND5SCO2SURF1TUFM

Paper: PMC3919210
